Paper: PMC9301875
Gene lists read by software from the paper's tables and supplementary files (Rummagene). Names were converted to human gene symbols, whatever the organism studied; row order is not kept.

Column: mmc11.docx-1-Gene
Genes (5): GAPDH SLC2A1 CD274 PVR PDK1
